Paper: PMC3708830
Gene lists read by software from the paper's tables and supplementary files (Rummagene). Names were converted to human gene symbols, whatever the organism studied; row order is not kept.

Column: 1475-2840-12-101.nxml--Primer
Caption: Primer specificity was confirmed by melting curve analysis. Amplification data were analyzed with the **2**  Real-time PCR primersANPBNPHDAC1HDAC2α-skeletal actinα-cardiac actinβ-myosin heavy chainGAPDH
Genes (5): GAPDH, NPPA, HDAC1, HDAC2, NPPB
